Paper: PMC10039922
Gene lists read by software from the paper's tables and supplementary files (Rummagene). Names were converted to human gene symbols, whatever the organism studied; row order is not kept.

Column: 41598_2023_Article_31576.nxml--Gene
Caption: cell cycle related Gene Ontology biological processes according to the freely accessible UniProt website www.uniprot.org/**1**  Predicted CREM target genes that were significantly changed with a fold change of Log2 ≥ 2 after CREM siRNA treatment in the CHL-1 cell lineDownregulatedDACT2ODC1KIF11SKA1SAT1VEPH1APCDD1CALCBLPAR3CAPN3LYSTRRM1PEG3B3GALT2C4orf46ITGB3BPRTN4RCEP78UpregulatedLRRN1JUNUBE2TPTP4A1LRRC8C
Genes (23): SKA1, CAPN3, RRM1, LRRC8C, ITGB3BP, UBE2T, PTP4A1, RTN4R, B3GALT2, CALCB, CEP78, LPAR3, SAT1, C4orf46, LRRN1, PEG3, KIF11, JUN, LYST, ODC1, VEPH1, APCDD1, DACT2
